Gene lists read by software from the paper's tables and supplementary files (Rummagene). Names were converted to human gene symbols, whatever the organism studied; row order is not kept.

Genes (10): BLTP1 GUSB IL2 LPP REL RGS1 SH2B3 TAGAP TNFAIP3 TNFRSF14
Column: pone.0074747.s004.docx-0-Gene_Symbol
Caption: The gene expression assay used for candidate genes is reported in the supplementary materials (**Table S2**)  List of TaqMan Gene Expression assays used in the expression experiments (Life Technologies, Foster City, CA).(DOCX)  Click here for additional data file

Paper: PMC3775745
